Paper: PMC9760977
Source: Rummagene, which extracts columns of genes from supplementary tables. Genes are given as human symbols even where the study used another organism, and not in the table's order.

Column: main.nxml--Condition
Caption: and post-treatment CD condition values are shown in Table 3, Table 4, Table 5, **Table 6**  Posturography values for SOT conditions (mediolateral) – VD GroupC1C2C3C4C5C6
Genes (5): C2 C4A C5 C6 C3
